Paper: PMC9960097
Gene lists read by software from the paper's tables and supplementary files (Rummagene). Names were converted to human gene symbols, whatever the organism studied; row order is not kept.

Column: ijms-24-03068.nxml--Locus
Caption: A separate analysis of the three groups showed significant effects at a locus level (**Table 6**)  Comparison of all three groups using the Pearson’s goodness-of-fit testHLA-AV2HLA-BHLA-CHLA-DRB1HLA-DQB1HLA-DPB1
Genes (6): HLA-C, HLA-DRB1, HLA-A, HLA-DQB1, HLA-DPB1, HLA-B
